Source: Rummagene, which extracts columns of genes from supplementary tables. Genes are given as human symbols even where the study used another organism, and not in the table's order.

Genes (24): SELPLG, C10orf120, TOP6BL, POTEI, MALRD1, GPRASP2, MUC12, FCGBP, ZNF544, LAMA1, ARHGEF11, TPSB2, SYCP2, ANKRD30A, SPATA31A7, MTCL1, SFN, MAP2, SOX18, NPIPB5, NPIPA3, CASP5, NCR2, SSH1
Column: 41398_2024_Article_2984.nxml-Table_1-Gene

Genes (43): APBA3, YLPM1, DPPA4, PGAM2, PIK3C2A, TRIO, TENM1, PTCH1, CPLX4, LPCAT2, ADGRB2, TMEM132A, ABCA10, ARHGEF11, ERC1, SH3TC2, NPTX2, TAOK2, TUFM, SYT8, NLRC5, SORL1, ARHGAP39, KCNAB1, TSEN34, RAB41, FUBP1, IL6R, KNDC1, SHANK1, SUCLG2, SSH1, CLTCL1, SYNJ1, KIF17, FOXP1, CDH10, MAP2, PATJ, DNAH5, SCN11A, GPRASP2, SLC39A6
Column: 41398_2024_Article_2984.nxml-Table_2-Gene

Paper: PMC11217384
